Paper: PMC4877250
Gene lists read by software from the paper's tables and supplementary files (Rummagene). Names were converted to human gene symbols, whatever the organism studied; row order is not kept.

Column: v1.xml-Table_3-Mutated_Gene
Genes (13): AKT1, CTNNB1, FBXW7, GNAS, KRAS, MET, NRAS, PIK3CA, PTEN, RB1, SMAD4, SMARCB1, TP53
